Paper: PMC7574407
Gene lists read by software from the paper's tables and supplementary files (Rummagene). Names were converted to human gene symbols, whatever the organism studied; row order is not kept.

Column: 12859_2020_Article_3791.nxml--Unnamed_0
Caption: Table **1**  Predicotors of LGG SPM gene-level (all genes) model and fitting results of Cox modelsHazard ratiosPDGFRAIDH1EGFRKALRNTNRGALNT12SERINC3TMX4CDK19TMEM82TWISTNBUTP6ACTL8TLR3PPP1R16BFLAD1
Genes (16): EGFR IDH1 KALRN TNR TMX4 UTP6 ACTL8 PPP1R16B CDK19 SERINC3 TMEM82 POLR1F FLAD1 GALNT12 PDGFRA TLR3
